Source: Rummagene, which extracts columns of genes from supplementary tables. Genes are given as human symbols even where the study used another organism, and not in the table's order.

Genes (5): IL10, RPS27A, CD163, MRC1, IL6
Column: ADMA-33-2101228-s002.pdf-3-Name

Paper: PMC11468812
